Paper: PMC2808737
Gene lists read by software from the paper's tables and supplementary files (Rummagene). Names were converted to human gene symbols, whatever the organism studied; row order is not kept.

Column: gm121.nxml--Unnamed_0
Caption: Table **3**  Difference in Year 1 from baseline concentration ratios (E+P minus E-Alone) for all proteins with difference of P < 0.05LUMIGFBP1PGLYRP1NOTCH2ACTBLYVE1AZGP1ICAM1SPARCL1COL1A1A1BGSEPP1F5CFL1C6orf115MMP2HRGABCA9MMRN1AFMMCAMNOVTFF2ECM1IGFBP4CFB
Genes (56): SERPINC1 VTN AGT C4BPB IGFBP1 LUM CFHR2 FGA IGF1 RBP4 OAF VNN1 MBL2 MASP2 CLEC3B AMBP ORM2 A1BG HABP2 MEGF10 ENPP2 ICAM1 CPN2 KNG1 GC LRG1 IGFBP4 PGLYRP2 HPX COL1A1 CP TFF3 CFHR5 PGLYRP1 AFM ABI3BP TFPI AHSG FBN1 FETUB APOH APOA2 CFHR1 IGFBP7 ITIH4 SHBG NOTCH2 C4BPA LILRA3 DBH CFB ATRN PEAR1 SPARCL1 FN1 PLG

Column: gm121.nxml--Protein
Genes (24): CFL1 ABCA9 AFM A1BG MMP2 SPARCL1 LUM PGLYRP1 HRG IGFBP1 TFF2 LYVE1 IGFBP4 CFB MCAM MMRN1 NOTCH2 SELENOP COL1A1 ACTB ABRACL AZGP1 ECM1 ICAM1

Column: gm121-S1.XLS-Sheet1-Table_S1_Year_1_to_baseline_log-transformed_concentration_ratios_following_estrogen_plus_progestin_E_P_or_estrogen_E-Alone_exposure_for_all_378_quantified_proteins
Caption: The following additional files for this article are available online: Additional file **1**  Additional file 1Table S1 shows year 1 to baseline log-transformed concentration ratios after estrogen plus progestin (E+P) or estrogen (E-Alone) exposure for all 378 quantified proteins  Click here for file
Genes (365): ALDOB FBN1 VTN IGFBP3 C8A CLEC3B PCOLCE COL6A3 LYNX1 NOTCH4 GP5 CRISP3 CD44 FN1 C1S LUM LGALS1 ABI3BP C1orf56 CHRDL2 NBL1 CCN2 FGB MASP1 HABP2 DAG1 A2M NEGR1 ADAMTSL4 S100A11 TREML1 SERPING1 HLA-A SERPINA3 OAF PRNP B2M ENO1 MCAM PCMT1 F10 FBLN7 BCHE APOD C5 PZP ALDOA MIF RBP4 C1QA THBS4 ATRN TGFB1 MARCO ABRACL TNFRSF21 KNG1 COL1A1 THY1 APCS EFEMP1 PROC PEAR1 DPM3 F2 CHGB VCAM1 CPN2 RNASE2 MEP1A COMP AMBP DEFB1 TPI1 LEAP2 LCN2 CD163 PLA2G1B ORM2 PGLYRP1 ABCA9 MANF SPARCL1 GUCA2A ASGR2 ALCAM ICAM1 CRELD1 COL18A1 HGFAC PLXNB1 LTF CACNA2D1 FOLR2 NPC2 TIE1 CFHR2 CALR PLG MST1 FSTL1 CTSL TXN CCL18 MMRN2 HPX C4B GOLM1 PDLIM1 FETUB CRTAC1 FBLN5 MBL2 TNC CCL14 TIMP2 FGFR1 FLT4 MMRN1 C1QC NTRK2 CPN1 CPB2 VWF CAST IGFBP1 PI3 LYVE1 SERPINF2 C6 IGFBP7 PF4 IL1RAP NOTCH2 FCMR SERPINF1 CCL15 PDGFB IGFBP5 GC CCL16 TFF2 RNASE4 C1QB PI16 GPLD1 SOD1 GPX3 FCGR3B GRN VNN1 LTBP4 PON1 TIMP1 SIRPA DSC3 C4BPB PGLYRP2 JAG1 THBS1 LGALS3BP FCN3 GAPDH MEGF10 SPINK1 C8G AGT CILP2 PIK3IP1 SELENOP CD320 PRDX1 PXDN CFHR1 C9 CD93 CFP C8B CAMP MANSC1 RARRES2 CFI F11 ATF6B STC2 TFPI F13B CXCL12 SLURP1 PARK7 MEGF9 CFHR3 MB FCGR2A SYCN CHL1 HBB OLFM1 FKBP1A APP F5 LILRA2 FAM3C ORM1 SOD3 FSTL3 TREML2 PRKCSH SFTPB PODXL FGL2 CCL5 CP SERPIND1 ALDOC QSOX1 ACTB GSN SPINK5 C7 TFF1 CADM1 FBLN1 CCN5 PROCR SLC39A14 PDGFA APOE NOTCH3 MFAP5 CTSD CTSS CD27 DSC1 GNPTG HRG CHGA PAPLN C3 SELL C2 KLKB1 CDA ADAMTSL2 A1BG FLNA DBH PF4V1 CFH LCP1 PEBP1 TGFBI KRT1 CD248 RPS5 LILRA3 PSAP LYZ TFF3 CFHR5 VASN COLEC11 CST6 FGFBP2 APOH TLN1 PCSK9 LRG1 ADAMDEC1 ITIH4 FGG FGA CLPS APOF CXCL2 NOTCH1 CD5L SLPI BST1 IGFBP6 LTBP2 PRDX2 C1RL CDH2 LPA HSPG2 LSAMP CFHR4 SERPINA6 FCGR3A CFL1 EPHA1 CR2 CD300A IGFALS AFM ANG CAT F9 SPP2 IGFBP4 AHSG PTPRF SRGN PPBP SERPINA10 AZGP1 IGFBP2 ECM2 MASP2 BLVRB ROBO4 ENPP2 CCL21 PROZ ITIH2 PRG4 RGMA SHBG S100A8 GLRX OIT3 CFD CLU CD59 WFDC2 TUBA4A GLIPR2 SPON1 PKM INHBE LTBP1 PRDX6 APOA2 UBR1 LCAT SERPINC1 ADAMTS1 CHRDL1 CEACAM1 HAVCR2 SPARC FCGBP IGF2 CFB RNASE1 ECM1 INHBC REG1A MMP2 ITIH1 PROS1 IGF1 CD14 APOB C4BPA CTSB APOM F12 TNFRSF1B HPR CST3 VEGFC CD48 TAGLN2
